Paper: PMC3728203
Gene lists read by software from the paper's tables and supplementary files (Rummagene). Names were converted to human gene symbols, whatever the organism studied; row order is not kept.

Column: pone.0070220.s006.docx-0-Regulated_Gene
Caption: CYP2A6 were not available in our datasets. 222 eQTLs were detected (Figure 8 and **Table S3**)  Significant eQTLs at the 19q13 locus in the Laval dataset and replication in UBC and Groningen datasets. (DOCX)  Click here for additional data file
Genes (8): AXL, B3GNT8, CEACAM21, CEACAM4, EGLN2, NUMBL, SERTAD3, ZNF780A
